Source: Rummagene, which extracts columns of genes from supplementary tables. Genes are given as human symbols even where the study used another organism, and not in the table's order.

Genes (6): FPR2, HCAR2, ADCY2, CXCL1, HCAR3, ADCY3
Column: 12890_2021_1711_MOESM1_ESM.docx-1-Hub_genes; 12890_2021_1711_MOESM1_ESM.docx-2-Hub_genes
Caption: In total, 47 samples (**1**)  Additional file 1. Table S1: Baseline characteristics of the GSE45111 and GSE137268; Table S2 and S3; Validation of the hub genes; Figure S1: sample dendrogram and trait heatmap; Figure S2: Protein–protein interaction network analysis

Paper: PMC8565058
